Paper: PMC10248024
Gene lists read by software from the paper's tables and supplementary files (Rummagene). Names were converted to human gene symbols, whatever the organism studied; row order is not kept.

Column: fphar-14-1181435.pdf-0-Gene; Table1.XLS-Sheet1-Table_1_The_top_10_upregulated_and_downregulated_genes_identified_in_the_gene_expression_microarray_dataset_22_healthy_controls_vs_20_IgAN_patients
Caption: Click here for additional data file
Genes (19): APOLD1, CD69, COL1A1, COL1A2, CXCL2, DEPDC7, ECM1, EGR1, FOS, FOSB, GATA3, HLA-DQA1, HTR2B, LUM, NR4A2, RASD1, SOX17, TAC1, TCIM

Column: Table6.XLS-Table_6_SVM-REF_results-FeatureName
Caption: Click here for additional data file
Genes (42): ACE2, AFM, AGT, ALB, APOC1, APOD, APOH, APOM, AZGP1, C1QA, C1QB, CCL4, CCL8, CD14, CRISPLD2, CXCL10, CXCL11, CXCL2, ERAP2, ESM1, FCGR3B, FGB, FN1, GDF15, HBEGF, HRG, IGFBP1, IL1B, IL33, JCHAIN, LYZ, PLA2G7, PLG, RBP4, S100A12, S100A8, SDC1, SERPINA1, SERPINE1, SRPX2, TAC1, TGFBI

Column: Table2.XLS-DEGs-gene
Caption: Click here for additional data file
Genes (336): A1CF, ACADL, ACE2, ACMSD, AEBP1, AFM, AGMAT, AGT, AGXT2, AK4, AKR1B10, AKR1C1, ALB, ALDH6A1, ALDH8A1, ALDOB, ALKAL2, ANK2, ANKRD33B, ANKS1B, AOC1, APLNR, APOC1, APOD, APOH, APOLD1, APOM, ARC, AREG, ARG1, ARG2, ARRDC2, ASS1, ATF3, ATOH8, AZGP1, BAG3, BBOX1, BHLHE40, BHMT, BHMT2, BNC1, BTG2, C1QA, C1QB, C2CD4A, C3AR1, CALB1, CAVIN2, CCL4, CCL8, CCN1, CD14, CD34, CD36, CD44, CD69, CDKN1A, CDO1, CEBPB, CEBPD, CHODL, CLDN2, CLDN8, CLEC5A, CLRN3, CLTRN, CMBL, COL15A1, COL1A1, COL1A2, COL21A1, COL3A1, COL5A2, COL6A3, COLEC12, COXFA4L3, CPNE4, CRIP1, CRISPLD2, CRTAM, CRYM, CSF1R, CSRNP1, CTH, CTHRC1, CTXN3, CUBN, CX3CR1, CXCL10, CXCL11, CXCL2, CXCR2, CYBB, CYP27B1, CYP3A7, CYP4F2, CYP8B1, CYSLTR1, DAO, DDC, DDIT4, DEPDC7, DEPP1, DIO1, DMGDH, DNAJB1, DPEP1, DPYS, DUSP1, DUSP2, DUSP6, ECM1, EGR1, EGR3, EMP3, ENPP6, ERAP2, ERP27, ERRFI1, ESM1, ESRRG, ETNK2, FABP1, FAM151A, FBP1, FCAMR, FCGR3B, FGB, FMO1, FN1, FNDC1, FOS, FOSB, FOSL1, FOSL2, FOXQ1, FPR3, FREM2, FXYD5, G6PC1, GADD45B, GADD45G, GATA3, GATM, GBA3, GDF15, GIPC2, GJA4, GLYAT, GLYATL1, GPAT3, GPR65, GSTA1, GSTA3, GUCY1A1, HAO2, HBB, HBEGF, HCLS1, HGD, HHEX, HLA-DQA1, HLX, HPD, HRG, HSPA1B, HSPA6, HTR2B, ID4, IDO1, IFI30, IGFBP1, IGSF6, IL10RA, IL1B, IL33, IMPA2, IP6K3, ITPRIP, IYD, JCHAIN, JUN, JUNB, KCNJ15, KCNK5, KHK, KLF4, KLF6, KLF9, LPAR6, LRP2, LRRC19, LUM, LYL1, LYZ, MAFF, MECOM, MGAM, MGST1, MIOX, MMP2, MN1, MOXD1, MPEG1, MRLN, MRO, MS4A7, MT1G, MT1M, MT1X, MYC, MYRIP, NAPSA, NAT8, NDC80, NETO2, NFIL3, NFKBIZ, NR1H4, NR4A1, NR4A2, NR4A3, NRARP, NUP58, OLFML3, OMD, PAH, PBLD, PCDH18, PCK1, PDE4B, PDK4, PER1, PHACTR3, PHLDA1, PIPOX, PLA2G4A, PLA2G7, PLD6, PLG, PMAIP1, POSTN, PPARGC1A, PPP1R10, PPP1R15A, PRAG1, PSAT1, PTGS1, RASD1, RASL11B, RBP4, RBP5, RDH10, RGS1, RNF186, RNF212B, RRM2, RTN1, RUNDC3B, S100A12, S100A2, S100A8, SDC1, SELE, SERPINA1, SERPINE1, SFRP2, SH3GL2, SHMT1, SLC10A2, SLC13A1, SLC13A3, SLC16A9, SLC17A1, SLC17A3, SLC19A2, SLC22A11, SLC22A6, SLC22A8, SLC23A1, SLC23A3, SLC25A18, SLC27A2, SLC2A2, SLC3A1, SLC47A1, SLC47A2, SLC4A4, SLC5A12, SLC7A9, SLCO4C1, SMIM24, SMIM3, SNAI2, SOCS3, SOWAHC, SOX17, SOX18, SOX9, SPRY2, SRPX2, SUCNR1, SUGCT, SULT1C2, SYNPO2, SYT11, TAC1, TCIM, TGFBI, THBS2, TINAG, TIPARP, TMED6, TMEM200A, TMEM213, TMEM252, TMT1B, TNFAIP3, TOP2A, TOX3, TSC22D3, TWIST1, TYROBP, UBD, UCHL1, UCP2, UGT2A3, USH1C, VNN1, VSIG4, WDR72, XPNPEP2, ZFP36, ZNF189, ZNF331

Column: Table2.XLS-IgAN_up-regulated-gene
Caption: Click here for additional data file
Genes (236): A1CF, ACADL, ACE2, ACMSD, AFM, AGMAT, AGT, AGXT2, AK4, AKR1B10, AKR1C1, ALB, ALDH6A1, ALDH8A1, ALDOB, ALKAL2, ANK2, ANKRD33B, ANKS1B, AOC1, APOD, APOH, APOLD1, APOM, ARC, AREG, ARG1, ARG2, ARRDC2, ASS1, ATF3, ATOH8, AZGP1, BAG3, BBOX1, BHLHE40, BHMT, BHMT2, BNC1, BTG2, C2CD4A, CALB1, CAVIN2, CCN1, CD69, CDKN1A, CEBPB, CEBPD, CLDN2, CLDN8, CLRN3, CLTRN, CMBL, CPNE4, CRISPLD2, CRYM, CSRNP1, CTH, CTXN3, CUBN, CXCL2, CXCR2, CYP27B1, CYP3A7, CYP4F2, CYP8B1, DAO, DDC, DDIT4, DEPDC7, DEPP1, DIO1, DMGDH, DNAJB1, DPEP1, DPYS, DUSP1, DUSP2, DUSP6, EGR1, EGR3, ENPP6, ERAP2, ERP27, ERRFI1, ESM1, ESRRG, ETNK2, FABP1, FAM151A, FBP1, FCAMR, FCGR3B, FGB, FMO1, FOS, FOSB, FOSL1, FOSL2, FOXQ1, FREM2, G6PC1, GADD45B, GADD45G, GATM, GBA3, GDF15, GIPC2, GLYAT, GLYATL1, GPAT3, GSTA1, GSTA3, HAO2, HBEGF, HGD, HPD, HRG, HSPA1B, HSPA6, ID4, IGFBP1, IMPA2, IP6K3, ITPRIP, IYD, JUN, JUNB, KCNJ15, KCNK5, KHK, KLF4, KLF6, KLF9, LRP2, LRRC19, MAFF, MGAM, MGST1, MIOX, MRLN, MRO, MT1G, MT1M, MT1X, MYC, MYRIP, NAPSA, NAT8, NFIL3, NFKBIZ, NR1H4, NR4A1, NR4A2, NR4A3, NUP58, PAH, PBLD, PCK1, PDE4B, PDK4, PER1, PHACTR3, PHLDA1, PIPOX, PLD6, PLG, PMAIP1, PPARGC1A, PPP1R10, PPP1R15A, PSAT1, RASD1, RASL11B, RBP4, RBP5, RDH10, RGS1, RNF186, RNF212B, RUNDC3B, S100A12, S100A2, S100A8, SDC1, SERPINA1, SERPINE1, SH3GL2, SHMT1, SLC10A2, SLC13A1, SLC13A3, SLC16A9, SLC17A1, SLC17A3, SLC19A2, SLC22A11, SLC22A6, SLC22A8, SLC23A1, SLC23A3, SLC25A18, SLC27A2, SLC2A2, SLC3A1, SLC47A1, SLC47A2, SLC4A4, SLC5A12, SLC7A9, SLCO4C1, SMIM24, SMIM3, SOCS3, SOWAHC, SOX9, SPRY2, SUGCT, SULT1C2, TINAG, TIPARP, TMED6, TMEM213, TMEM252, TMT1B, TNFAIP3, TOX3, TSC22D3, UGT2A3, USH1C, VNN1, WDR72, XPNPEP2, ZFP36, ZNF189, ZNF331

Column: Table2.XLS-IgAN_down-regulated-gene
Caption: Click here for additional data file
Genes (100): AEBP1, APLNR, APOC1, C1QA, C1QB, C3AR1, CCL4, CCL8, CD14, CD34, CD36, CD44, CDO1, CHODL, CLEC5A, COL15A1, COL1A1, COL1A2, COL21A1, COL3A1, COL5A2, COL6A3, COLEC12, COXFA4L3, CRIP1, CRTAM, CSF1R, CTHRC1, CX3CR1, CXCL10, CXCL11, CYBB, CYSLTR1, ECM1, EMP3, FN1, FNDC1, FPR3, FXYD5, GATA3, GJA4, GPR65, GUCY1A1, HBB, HCLS1, HHEX, HLA-DQA1, HLX, HTR2B, IDO1, IFI30, IGSF6, IL10RA, IL1B, IL33, JCHAIN, LPAR6, LUM, LYL1, LYZ, MECOM, MMP2, MN1, MOXD1, MPEG1, MS4A7, NDC80, NETO2, NRARP, OLFML3, OMD, PCDH18, PLA2G4A, PLA2G7, POSTN, PRAG1, PTGS1, RRM2, RTN1, SELE, SFRP2, SNAI2, SOX17, SOX18, SRPX2, SUCNR1, SYNPO2, SYT11, TAC1, TCIM, TGFBI, THBS2, TMEM200A, TOP2A, TWIST1, TYROBP, UBD, UCHL1, UCP2, VSIG4
